Paper: PMC9729304 (part 18 of 25)
Gene lists read by software from the paper's tables and supplementary files (Rummagene). Names were converted to human gene symbols, whatever the organism studied; row order is not kept.

Column: 41467_2022_35043_MOESM8_ESM.xlsx-ACI_Control_cluster4-gene
Caption: cell expressing G2/M cell cycle phase markers (G2/Mhigh) or progenitor-like cells expressing alveolar markers (Elf**5**)  Supplementary Dataset 5
Genes (2037): ABCG5, ABHD14B, ABHD17B, ABHD5, ABRACL, ACAA2, ACACB, ACADL, ACER2, ACER3, ACIN1, ACKR3, ACLY, ACO1, ACP6, ACSL1, ACSL3, ACSM3, ACSS1, ACTA1, ACTA2, ACTB, ACTG2, ACTN1, ACTN4, ACTR3, ACVR1, ACVR2A, ADAM17, ADAMTS1, ADAMTS12, ADAMTS2, ADAMTS3, ADAMTS9, ADCY5, ADD3, ADGRA3, ADGRG1, ADGRL2, ADGRL3, ADNP, ADSS2, AEBP1, AFAP1, AFAP1L2, AFDN, AFG2A, AFG3L2, AGPAT3, AGPAT4, AGPAT5, AGT, AHDC1, AHNAK, AHR, AHSA1, AJUBA, AKAP12, AKAP13, AKAP17A, AKAP8L, AKIRIN1, AKR1B1, AKT3, ALDH2, ALDH3A2, ALDOC, ALKBH5, ALPL, AMD1, AMOTL1, AMOTL2, AMPD3, ANAPC11, ANGPT1, ANK3, ANKH, ANKIB1, ANKRD11, ANKRD12, ANKRD13C, ANKRD17, ANKRD50, ANO1, ANO3, ANO6, ANTXR1, ANXA1, ANXA11, ANXA2, ANXA8, AOC3, AP1AR, APC, API5, APLP2, APOE, APP, APPL2, AQP5, AR, ARC, AREG, ARF3, ARG1, ARG2, ARGLU1, ARHGAP20, ARHGAP21, ARHGAP23, ARHGAP31, ARHGAP35, ARHGAP42, ARHGAP5, ARHGDIA, ARHGEF12, ARHGEF2, ARHGEF25, ARHGEF26, ARHGEF6, ARID1B, ARID5A, ARIH1, ARL13B, ARL4A, ARL6IP5, ARL6IP6, ARPC1A, ARPC1B, ARRDC4, ART4, ASAP1, ASH1L, ASPH, ATAD2B, ATE1, ATF4, ATF7IP, ATP11A, ATP1A1, ATP1A2, ATP1B3, ATP2A2, ATP2B4, ATP2C2, ATP5MG, ATP6V1B1, ATP6V1D, ATRN, ATRNL1, ATXN1, ATXN2, ATXN2L, ATXN7L3B, AUTS2, AXL, AZIN1, B3GALNT1, B3GNT2, B4GALT1, B4GALT4, B4GALT5, BACE2, BAG1, BAG3, BAIAP2, BAIAP2L1, BAMBI, BARX2, BASP1, BAZ1A, BAZ1B, BAZ2B, BBX, BCAM, BCHE, BCL2L11, BCL6, BCL7C, BCOR, BDP1, BECN1, BEX3, BGN, BHLHE40, BICDL2, BIRC2, BIRC6, BLOC1S6, BLTP3B, BMP1, BMP7, BMPR2, BNIP2, BNIP3L, BOD1L1, BOK, BOLA2, BPTF, BRD1, BRD3, BRI3, BRMS1, BSG, BTAF1, BTBD10, BTBD19, BTBD7, BTG2, BTG3, BTN1A1, BZW1, BZW2, C1GALT1, C1R, C1S, C2, C4B, C4BPA, CABCOCO1, CACNA1C, CACNA1D, CACNA2D1, CACYBP, CADPS2, CALD1, CALM2, CALML3, CALR, CALU, CAMK2G, CAMK2N1, CAMK4, CAMSAP1, CAMSAP2, CAP1, CAPN2, CAPN6, CAPRIN1, CAPZB, CARD14, CARHSP1, CASK, CASP8AP2, CAT, CAV1, CAV2, CAVIN1, CAVIN2, CAVIN3, CBX6, CBX7, CCDC107, CCDC112, CCDC125, CCDC136, CCDC141, CCDC50, CCDC88A, CCDC88C, CCN1, CCN2, CCND1, CCND2, CCNG2, CCNL1, CCSER1, CD14, CD164, CD200, CD24, CD274, CD2AP, CD320, CD44, CD48, CD59, CD63, CD81, CD82, CDC14A, CDC37L1, CDC42BPA, CDC5L, CDCP1, CDH1, CDH13, CDH3, CDK12, CDK17, CDKN1B, CDKN1C, CDKN2AIP, CDR2, CEACAM1, CEBPB, CEBPD, CEMIP2, CENPL, CEP164, CEP85L, CFI, CFL1, CFL2, CGGBP1, CGN, CGNL1, CHD3, CHD6, CHD8, CHD9, CHI3L1, CHL1, CHMP4C, CHN2, CHST1, CHSY1, CIAO2A, CIB2, CIBAR1, CIRBP, CISD2, CITED1, CITED2, CKAP4, CKB, CLCA1, CLDN3, CLDN4, CLDN7, CLDN8, CLIC1, CLINT1, CLIP1, CLK1, CLMN, CLSTN1, CLTA, CLTB, CLXN, CMBL, CMIP, CMTM5, CMTM7, CNN1, CNN3, CNNM2, CNOT12, CNOT4, CNOT6L, CNP, CNPY2, CNTRL, COBL, COBLL1, COL12A1, COL17A1, COL18A1, COL2A1, COL4A1, COL4A2, COL4A4, COL4A5, COL5A2, COL6A1, COL6A2, COL7A1, COL9A1, COL9A2, COMT, COPB1, COPS9, COX5A, COX6A1, COX8A, COXFA4, CP, CPD, CPNE8, CPSF6, CR1L, CRABP2, CRB3, CREB3L2, CREB5, CREBBP, CREBRF, CRIM1, CRISPLD2, CROT, CRYL1, CSAD, CSF1, CSF3, CSN1S1, CSN3, CSNK1A1, CSNK1D, CSNK1G2, CSPP1, CSRNP1, CSRP1, CST3, CST6, CSTB, CTBP2, CTCF, CTDSPL, CTDSPL2, CTIF, CTNNA1, CTNNAL1, CTNND2, CTPS1, CTSA, CTSB, CTSC, CTSH, CTSL, CTTNBP2, CUL1, CUL5, CXADR, CXCL1, CXCL12, CXCL14, CXCL2, CXXC5, CYB561, CYB5R3, CYP24A1, CYP51A1, CYRIB, CYTIP, DAB2, DAB2IP, DACH1, DACT2, DACT3, DAG1, DAPK1, DBI, DBNL, DCLK1, DDIT4, DDT, DDX39B, DDX3X, DDX5, DECR1, DEK, DENND2B, DGKI, DHRS11, DHRS3, DHX32, DHX36, DHX9, DIP2C, DIPK2A, DKK3, DLK2, DLL1, DLST, DMD, DMTF1, DNAH11, DNAJA1, DNAJA2, DNAJB1, DNAJB4, DNAJC10, DNAJC3, DNAJC8, DNMBP, DNMT3A, DOCK1, DOCK3, DOCK8, DPEP1, DPY19L1, DPYSL3, DRC9, DSC2, DSC3, DSP, DST, DSTN, DTNB, DUOX1, DUOXA1, DUSP1, DUSP14, DUSP22, DUSP6, DUSP7, DUT, DYNC1H1, DYNLL1, DYNLRB2, DYRK2, DYRK3, DZIP1, DZIP1L, ECE1, ECH1, ECHDC1, ECI1, EDF1, EDNRA, EDRF1, EEF1A1, EEF1D, EEF2, EEPD1, EFNB1, EFNB2, EFR3A, EGFL6, EGFL8, EGFR, EGR1, EGR2, EHBP1, EHBP1L1, EHD2, EHD4, EHF, EHMT1, EID1, EIF2A, EIF2AK2, EIF2S3, EIF3G, EIF3H, EIF3M, EIF4B, EIF4E3, EIF4G3, ELF2, ELF3, ELF5, EML4, EMP1, EMP2, ENC1, ENG, ENO1, ENOX1, ENPP1, ENPP3, ENTPD1, EP400, EPAS1, EPB41L2, EPB41L5, EPC2, EPCAM, EPS15, EPS8L2, EPSTI1, ERBB3, ERC1, ERMP1, ERP29, ETFA, ETHE1, ETS2, ETV1, ETV4, ETV5, EVA1C, EVI5, EXT1, EZR, F11R, F3, FABP3, FABP5, FADS1, FAM13C, FAM177A1, FAM20A, FAM20C, FAM219B, FAM32A, FAM3C, FAM89A, FASN, FAT1, FAU, FBLIM1, FBLN2, FBN1, FBXL22, FBXO11, FBXW2, FBXW7, FCHO2, FEM1B, FEM1C, FER, FERMT1, FERMT2, FEZ1, FGF1, FGFR1, FGFR2, FGFRL1, FHDC1, FHIP2A, FHL3, FHOD3, FILIP1L, FIS1, FJX1, FKBP1A, FKBP4, FKBP9, FLNA, FLNB, FLT1, FMNL2, FMOD, FNDC1, FNDC5, FNDC7, FOS, FOXC1, FOXN3, FOXO1, FOXO3, FOXP1, FRK, FRMD6, FRMD8, FRYL, FST, FSTL1, FTH1, FUT8, FXYD3, FXYD5, FZD1, FZD2, FZD7, G0S2, G3BP2, GABARAP, GABARAPL2, GABBR1, GADD45A, GADD45B, GADD45G, GALNT18, GALNT3, GALNT7, GAS1, GAS6, GASK1B, GATA3, GATAD2B, GDA, GDF15, GEM, GFRA3, GGCT, GGTA1, GJA1, GJB1, GJB2, GK, GKAP1, GLG1, GLO1, GLRX5, GLS, GLS2, GLUD1, GLUL, GM2A, GNA13, GNA14, GNE, GNG10, GNG13, GOLIM4, GOLM2, GOLPH3, GPC4, GPCPD1, GPD1, GPM6B, GPNMB, GPRASP1, GPRC5B, GPSM2, GPT, GPX1, GPX4, GPX8, GRAMD4, GRHL1, GRK2, GRPEL2, GRSF1, GSN, GSS, GSTA4, GSTP1, GTF2F2, GTF2I, GTF3C1, H2AX, H2AZ2, H3-3A, H3-5, HACD1, HACD3, HAS2, HBEGF, HCFC1, HDAC1, HDAC2, HDGFL2, HDGFL3, HERC1, HERC2, HERC3, HERPUD1, HES1, HEXIM1, HGF, HIBADH, HIF1A, HINT1, HIP1, HIPK1, HIVEP3, HK1, HK2, HMGCS1, HMGCS2, HMGN2, HMGXB4, HMOX1, HNRNPA2B1, HNRNPD, HNRNPH1, HNRNPR, HOMER2, HOOK1, HOPX, HP1BP3, HS6ST1, HSD11B1, HSDL2, HSP90B1, HSPA14, HSPA1B, HSPA2, HSPA4L, HSPA5, HSPA9, HSPB1, HSPB8, HSPH1, HTRA1, HUNK, HUWE1, HYOU1, ICA1, ICAM1, ID2, ID4, IDH1, IDH2, IDI1, IER3, IER5, IFI30, IFNGR1, IFRD1, IFT54, IGBP1, IGFBP2, IGFBP4, IGFBP5, IGFBP7, IGSF10, IKBIP, IL17B, IL17RE, IL4R, IL6, IL6R, IL6ST, ILF3, ILK, IMMT, IMPDH2, INCENP, ING1, ING2, ING5, INHBB, INPP5F, INTS6, IQGAP1, IQGAP2, IRAG1, IRF1, IRF6, IRS2, IRX1, IRX2, IRX4, ITFG1, ITGA1, ITGA3, ITGA6, ITGA8, ITGB1, ITGB6, ITM2B, ITM2C, ITPKC, ITPR1, ITPR2, IVNS1ABP, JADE1, JAG1, JAG2, JAK2, JAM2, JAM3, JDP2, JMJD1C, JMY, JUN, JUNB, JUND, JUP, KANK1, KANK4, KAT6A, KCNH1, KCNIP4, KCNK5, KCNN4, KCNQ5, KCTD14, KCTD4, KDM4A, KDM5B, KHDRBS1, KIAA1217, KIDINS220, KIF13A, KIF13B, KIF1B, KIF5B, KIRREL1, KIT, KITLG, KLF3, KLF5, KLF6, KLF7, KLHDC8B, KLHL13, KLHL21, KLHL23, KLHL24, KLHL29, KLHL42, KLHL5, KLHL9, KMT2A, KMT2E, KMT5A, KPNA1, KRAS, KREMEN1, KRT14, KRT15, KRT17, KRT18, KRT19, KRT23, KRT5, KRT8, KTN1, LAD1, LALBA, LAMA1, LAMA4, LAMA5, LAMB1, LAMB2, LAMB3, LAMC1, LAMC2, LAPTM4A, LATS2, LBP, LCMT1, LCN2, LCP1, LDHB, LDLR, LDLRAD3, LDLRAD4, LEFTY1, LGALS1, LGALS3, LGALS7, LGALS9, LGALSL, LHFPL2, LHFPL6, LIF, LIFR, LIMA1, LIMS2, LIPA, LIPE, LIX1L, LMNA, LMO1, LMO7, LMOD1, LPAR1, LPAR6, LPCAT2, LPCAT3, LPGAT1, LPIN2, LPL, LPP, LRP1, LRP12, LRP6, LRRC1, LRRC59, LRRC8C, LRRC8D, LRRFIP1, LRRK1, LSM14A, LSR, LTBP1, LTBP3, LTBP4, LTBR, LTC4S, LUC7L2, LUZP1, LY6E, LYN, MACROH2A2, MAEA, MAFB, MAFF, MAGED2, MAGI1, MAGI2, MAGI3, MAGOH, MAGT1, MAL2, MALT1, MAN1A1, MAN1A2, MANF, MANSC1, MAP1B, MAP1LC3A, MAP2K2, MAP3K2, MAP3K20, MAP3K4, MAP3K8, MAP4, MAP4K3, MAP4K5, MAP7, MAP7D1, MAP9, MAPK14, MAPK3, MAPKAP1, MAPKAPK2, MAPKAPK3, MAPRE1, MARCKS, MARVELD1, MAT2A, MATN2, MATR3, MBD3, MBNL2, MBOAT1, MBP, MCEE, MCTP2, MDH1, MDH2, MDK, MDM2, ME1, MED10, MEF2C, MEGF10, MESD, MET, METTL9, MFGE8, MGARP, MGLL, MGP, MGST1, MGST2, MGST3, MIA2, MIB1, MICAL2, MICALL1, MID1, MID2, MIDEAS, MIDN, MIEN1, MIER1, MLF2, MLKL, MLLT6, MLPH, MME, MMP2, MOCS2, MPC2, MPDZ, MPRIP, MPST, MPZL2, MPZL3, MRFAP1, MRPS6, MSL1, MSN, MSRB1, MSRB3, MT-ATP8, MT-CO1, MT-CO2, MT-CO3, MT-ND2, MT-ND4L, MT-ND5, MT1M, MT2A, MTCL1, MTCL2, MTFR2, MTHFD1, MTMR10, MTSS1, MUC15, MUSTN1, MXRA8, MYB, MYCBP2, MYD88, MYH10, MYH11, MYL12B, MYL6, MYL9, MYLK, MYO1B, MYO5B, MYO5C, MYO6, MYOF, N4BP1, NAA25, NACA, NACC2, NAMPT, NAP1L3, NAP1L4, NASP, NAV1, NAV2, NBL1, NCALD, NCOA1, NCOR2, NDRG1, NDUFA11, NDUFB11, NDUFB9, NDUFS7, NDUFS8, NECTIN1, NECTIN2, NECTIN3, NECTIN4, NEDD4, NEDD9, NEK6, NENF, NEXN, NF1, NF2, NFAT5, NFE2L2, NFIA, NFIB, NFIL3, NFKB1, NFKBIA, NFKBIZ, NFYB, NGEF, NHERF1, NHS, NIBAN1, NIBAN2, NID1, NIPA2, NIPBL, NKAPD1, NME1, NME3, NNAT, NOP53, NOTCH1, NPC2, NPDC1, NPM1, NPTN, NPTXR, NR1I4, NR2C2AP, NR4A1, NR4A2, NRDC, NREP, NRG1, NRG2, NRIP1, NRTN, NSD1, NSD3, NSMCE4A, NSRP1, NT5E, NTF4, NTN1, NTRK3, NUAK2, NUCB2, NUCKS1, NUCLEOLIN, NUDT4, NXF1, NXPH3, OASL, OAZ1, OCLN, ODAM, ODC1, OGFRL1, OLAH, OLFML2A, OPHN1, ORAI1, OSBPL1A, OSMR, OSR1, OSTM1, OVOL1, P2RY2, P3H2, P3H3, P4HA1, P4HA2, P4HB, PABPC1, PABPC4, PAFAH1B3, PAIP2, PALM2AKAP2, PALS1, PAM, PANX1, PAPSS1, PAQR6, PARD3, PARD6B, PARD6G, PARVA, PAWR, PBX3, PBXIP1, PC, PCDH18, PCDH7, PCDHA10, PCDHGC3, PCGF5, PCLO, PCM1, PCMTD1, PCNA, PCP4, PDCD4, PDCD6IP, PDCL3, PDE4B, PDE4DIP, PDE5A, PDE7A, PDGFA, PDGFB, PDGFC, PDIA3, PDIA4, PDIA6, PDK4, PDLIM2, PDLIM3, PDLIM4, PDLIM7, PDPN, PDS5B, PDZD2, PDZD8, PDZK1IP1, PDZRN3, PEBP1, PEG3, PELI1, PER2, PERP, PFDN1, PFKFB3, PFKP, PFN1, PGAM1, PGAP1, PGF, PGK1, PGM5, PGP, PGPEP1, PGRMC1, PHACTR2, PHAX, PHB1, PHF1, PHF12, PHIP, PHLDA1, PHLDA2, PHLDA3, PHLDB1, PHLDB2, PHLPP1, PHTF1, PHYHD1, PI4K2B, PIEZO1, PIK3C2A, PIK3CA, PIK3CB, PIK3R2, PITPNA, PJA1, PJA2, PKD1, PKD2, PKIB, PKN3, PKP1, PKP4, PLA2G12A, PLA2R1, PLAAT3, PLAC8, PLAT, PLAUR, PLCE1, PLD1, PLD5, PLEC, PLEK2, PLEKHA3, PLEKHA4, PLEKHF1, PLEKHH2, PLEKHH3, PLET1, PLIN2, PLK2, PLK3, PLOD1, PLP2, PLPP1, PLPP2, PLPP3, PLS3, PLSCR1, PLTP, PLXDC2, PLXNB2, PMEPA1, PNKD, PODXL, POFUT2, POGK, POGLUT1, POGLUT3, POLR2A, POMGNT1, POPDC2, POSTN, PPDPF, PPFIBP1, PPFIBP2, PPIA, PPIC, PPIF, PPIG, PPIL4, PPL, PPM1B, PPM1H, PPM1L, PPP1CA, PPP1R10, PPP1R12A, PPP1R12B, PPP1R12C, PPP1R13B, PPP1R14A, PPP1R18, PPP1R2, PPP1R36, PPP1R9A, PPP2R3A, PPP3CA, PPP4R2, PPP4R3A, PRDM2, PRDX4, PRDX5, PREX2, PRICKLE2, PRKAA2, PRKAR1A, PRKAR2B, PRKCA, PRLR, PRNP, PROCR, PROS1, PRP4K, PRPF38B, PRPSAP1, PRR27, PRR7, PRSS22, PRSS23, PRSS8, PSAP, PSIP1, PSMA7, PSMB3, PSMD1, PSMD7, PSME4, PTBP2, PTBP3, PTEN, PTGDS, PTGES3, PTGFRN, PTMS, PTN, PTPN1, PTPN11, PTPN13, PTPN14, PTPN18, PTPRD, PTPRF, PTPRG, PTPRM, PTPRZ1, PUM1, PUM2, PURB, PVR, PWWP2A, PXDC1, PXN, PYCARD, QSOX1, RAB10, RAB11FIP1, RAB17, RAB20, RAB21, RAB25, RAB27A, RAB31, RAB32, RAB38, RAB5IF, RAB6A, RAB7B, RABEP1, RABGAP1L, RAC1, RACK1, RAD50, RAI14, RALGDS, RANBP2, RANBP9, RAP1B, RAP1GAP, RAP2B, RAP2C, RAPGEF5, RASA1, RASEF, RASGRP3, RASL11A, RASL12, RASSF1, RASSF3, RASSF4, RASSF8, RB1, RBBP6, RBBP7, RBBP8, RBFOX2, RBM27, RBM47, RBM5, RBMS3, RBP1, RBPMS, RCAN1, RCL1, RCN2, RCN3, RDH10, RECQL, REEP3, REEP5, RELL1, RELN, RERE, RESF1, RETSAT, REV3L, REXO2, RFLNB, RGL3, RGS12, RGS2, RHEB, RHOB, RHOBTB3, RHOJ, RHOQ, RHOT1, RHOV, RHPN2, RIC1, RILPL1, RIPK1, RIPK4, RND1, RNF10, RNF187, RNF19A, RNF216, RNF7, RNH1, ROBO2, ROCK1, ROCK2, ROR2, RPH3AL, RPIA, RPL10, RPL10A, RPL11, RPL12, RPL13, RPL14, RPL15, RPL17, RPL18, RPL18A, RPL19, RPL22L1, RPL23, RPL23A, RPL24, RPL26, RPL27A, RPL28, RPL29, RPL3, RPL30, RPL31, RPL32, RPL34, RPL35, RPL36, RPL36A, RPL36AL, RPL37A, RPL39, RPL4, RPL41, RPL5, RPL6, RPL7, RPL9, RPLP0, RPLP1, RPN1, RPP21, RPS10, RPS11, RPS12, RPS15, RPS15A, RPS16, RPS17, RPS18, RPS19, RPS2, RPS20, RPS21, RPS23, RPS24, RPS25, RPS27A, RPS28, RPS29, RPS3, RPS3A, RPS4X, RPS5, RPS6KA5, RPS7, RPS8, RPSA, RRAGA, RRAS, RRBP1, RSBN1, RSF1, RSRC2, RSU1, RTF1, RTN3, RTN4, RUNX1, RYBP, RYR3, S100A10, S100A11, S100A16, S100A6, SAFB, SAMD4A, SASH1, SAT1, SBNO1, SCAMP1, SCAMP2, SCAND1, SCARA3, SCARB1, SCARB2, SCD5, SCG5, SCGB2A1, SCHIP1, SCNN1B, SCNN1G, SCP2, SCPEP1, SDC1, SDC2, SDK2, SEC11A, SEC11C, SEC14L2, SELENOF, SEMA3A, SEMA3C, SEMA5A, SEMA6D, SERPINB9, SERPINE1, SERPINE2, SERPING1, SERPINH1, SERTAD1, SERTAD2, SESN2, SESN3, SESTD1, SETD2, SETD5, SFN, SFPQ, SFR1, SFRP1, SFRP2, SFT2D1, SFT2D2, SGCB, SGK1, SH3BGRL3, SH3BP4, SH3D19, SH3GLB1, SH3RF1, SHANK2, SHROOM3, SIDT1, SIK1, SIK3, SIN3A, SIPA1L1, SKI, SKP1, SLAIN2, SLC14A1, SLC16A1, SLC1A1, SLC20A1, SLC22A23, SLC25A25, SLC25A4, SLC27A3, SLC29A1, SLC2A1, SLC2A4, SLC30A4, SLC34A2, SLC35B1, SLC38A2, SLC39A10, SLC3A2, SLC41A1, SLC43A2, SLC45A3, SLC4A4, SLC50A1, SLC5A8, SLC6A14, SLC7A11, SLC7A2, SLC7A3, SLC7A5, SLC7A6, SLC8A1, SLCO2A1, SLIT3, SLMAP, SMAD7, SMAGP, SMAP1, SMARCA1, SMARCA2, SMARCC1, SMARCE1, SMC3, SMC5, SMCHD1, SMCO4, SMIM22, SMIM3, SMOC2, SMOX, SMPDL3A, SMTN, SMURF2, SNAI2, SNAPC3, SNORC, SNRNP70, SNTB1, SNTB2, SNX14, SOBP, SOCS1, SOCS3, SOCS5, SOD1, SOD2, SON, SORBS1, SORCS2, SORT1, SOS1, SOSTDC1, SOWAHC, SOX9, SP3, SPARC, SPATA13, SPATS2L, SPECC1, SPECC1L, SPEG, SPEN, SPHK1, SPIDR, SPINT2, SPOP, SPPL3, SPRED1, SPRY1, SQLE, SQOR, SRC, SRF, SRGAP3, SRGN, SRP14, SRPK2, SRPX, SRRM2, SRSF1, SRSF10, SRSF3, SRSF4, SS18, ST14, ST3GAL4, ST6GALNAC2, ST6GALNAC6, STAC2, STAG1, STARD10, STAT3, STAT5A, STEAP4, STIM1, STK11, STK39, STK40, STMN1, STOM, STON2, STOX2, STRN3, STX16, STXBP3, STXBP6, SULF2, SUSD6, SUZ12, SVIL, SYF2, SYNJ2, SYNJ2BP, SYNM, SYNPO2, SYS1, SYT12, SYT2, TAB2, TACC1, TACC2, TADA2B, TAF10, TAF3, TAF4B, TAF7, TAFA5, TAGLN, TALDO1, TANK, TAOK3, TAS1R2, TASOR, TASP1, TAX1BP1, TAX1BP3, TBC1D9, TBL1XR1, TBX3, TC2N, TCEA1, TCEAL9, TCF20, TCF7L2, TCHP, TEAD1, TEAD3, TENM2, TENT4A, TEP1, TES, TET1, TF, TFAP2B, TFAP2C, TFRC, TGFB1I1, TGFB2, TGFB3, TGFBR2, TGFBR3, TGIF1, TGM1, TGM2, THRSP, THSD7A, TIAM1, TIMM13, TIMP1, TIMP2, TIMP3, TIMP4, TINAGL1, TIPARP, TKT, TLE3, TLL1, TLN1, TLR2, TM4SF1, TMBIM1, TMCC3, TMED9, TMEM123, TMEM141, TMEM147, TMEM150C, TMEM165, TMEM176B, TMEM200C, TMEM254, TMEM256, TMEM38B, TMEM41A, TMEM47, TMEM98, TMF1, TMOD3, TMPO, TMPRSS2, TMPRSS4, TMSB10, TMSB4X, TMTC3, TMTC4, TNFAIP8, TNFRSF11A, TNFRSF11B, TNFRSF19, TNFRSF1A, TNFRSF21, TNIK, TNNT2, TNPO1, TNRC18, TNRC6A, TNS1, TNS3, TOMM20, TOP1, TOPORS, TOR2A, TP53, TP53BP2, TP53INP2, TP63, TP73, TPBG, TPD52, TPD52L1, TPM1, TPM2, TPM4, TPR, TPRG1L, TRA2B, TRAK1, TRAPPC10, TRIB1, TRIL, TRIM29, TRIM44, TRIO, TRIOBP, TRIP12, TRMT6, TRPC3, TRPM3, TRPS1, TSC22D1, TSHZ2, TSPAN2, TSPAN3, TSPAN6, TSPAN7, TSPAN9, TSPO, TSPYL1, TSPYL2, TTC28, TUBA1A, TUBB2A, TUBB6, TWIST1, TWSG1, TXNRD1, TYRO3, U2SURP, UACA, UBA52, UBAP2, UBE2D1, UBE2E3, UBE2M, UBE2Q1, UBE2S, UBLCP1, UBQLN2, UBR2, UBTF, UGDH, UGGT1, UGP2, UGT1A1, ULK2, UNC5B, UNG, UPF3B, UPK1B, URI1, USP19, USP34, USP38, USP46, USP47, USP54, USP6NL, USP7, USP9X, UTRN, UVRAG, VAMP3, VASP, VAV3, VCAN, VCF1, VCL, VEGFB, VEZF1, VIM, VMP1, VPS13C, VSIR, VTCN1, VWA1, WBP1L, WDFY3, WDR43, WDR55, WEE1, WIPF1, WLS, WNK1, WNT4, WNT5B, WNT6, WSB1, WWC1, WWC2, XDH, XPO1, XPR1, YAF2, YAP1, YBX1, YTHDC1, YWHAB, YWHAE, YWHAQ, YWHAZ, YY1, ZBTB1, ZBTB20, ZBTB38, ZC3H11A, ZC3H12A, ZC3H12C, ZC3H13, ZDHHC2, ZFAND2A, ZFAND3, ZFAND5, ZFP36, ZFP36L1, ZFP36L2, ZFP57, ZFP91, ZFR, ZMYM4, ZMYND11, ZMYND8, ZNF106, ZNF148, ZNF219, ZNF292, ZNF318, ZNF750, ZSCAN26

Column: 41467_2022_35043_MOESM8_ESM.xlsx-ACI_Control_cluster5-gene
Caption: cell expressing G2/M cell cycle phase markers (G2/Mhigh) or progenitor-like cells expressing alveolar markers (Elf**5**)  Supplementary Dataset 5
Genes (802): ABCB4, ABHD14B, ACAA2, ACACB, ACLY, ACSL1, ACSM3, ACTA1, ACTA2, ADAMTS1, ADAMTS3, ADD3, ADGRA3, AEBP1, AKT3, ALCAM, ALDH2, ALDH7A1, ALDOC, ANGPTL4, ANKH, ANKRD11, ANO3, ANXA1, ANXA2, ANXA4, APLP2, APOE, AQP5, AR, AREG, ARF3, ARG1, ARHGAP20, ARHGAP21, ARHGAP31, ARHGAP8, ARID5A, ARIH1, ARL5B, ARL6IP5, ARPC1A, ARPC1B, ARRDC4, ART4, ATF3, ATF4, ATP1A1, ATP1A2, ATP1B3, ATP5MC2, ATP6V0C, ATP6V1B1, ATP6V1B2, AXL, AZIN1, B3GNT2, BAG1, BAIAP2, BAIAP2L1, BARX2, BASP1, BCHE, BCKDHB, BGN, BHLHE40, BIRC2, BLTP3B, BRD1, BSG, BST2, BTG2, BTG3, BTN1A1, C1QBP, C1R, C1S, C4B, CABCOCO1, CACNA2D1, CADPS2, CALR, CAMK2N1, CAMK4, CAPG, CARHSP1, CAVIN1, CCDC88A, CCDC88C, CCL2, CCN2, CCND1, CCNL1, CCPG1, CD14, CD164, CD200, CD24, CD302, CD320, CD82, CDC50B, CDO1, CEBPB, CEBPD, CEMIP2, CFAP298, CFI, CGN, CGNL1, CHAC1, CHD1, CHD7, CHI3L1, CHMP4C, CHST1, CHURC1, CIRBP, CITED1, CLCN3, CLDN3, CLDN4, CLDN7, CLDND1, CLIC1, CLTA, CLU, CMPK1, CMTM8, CNP, COBL, COL16A1, COL17A1, COL2A1, COL4A4, COL5A2, COL9A1, COMT, COQ10B, COTL1, COX5A, COX6B1, CP, CPNE8, CRB3, CREB3L4, CREB5, CREBBP, CREM, CRISPLD2, CSN1S1, CSN3, CSRNP1, CST3, CST6, CTNNAL1, CTSB, CTSC, CTSH, CTSZ, CUL3, CXCL12, CXCL14, CXCL2, DAAM1, DACH1, DCLK1, DCTN3, DDIT4, DDT, DDX3X, DECR1, DGKI, DHX36, DIP2C, DIPK2A, DKK3, DLK2, DLL1, DNAH11, DNAJB1, DOCK8, DPEP1, DSC3, DST, DUOX1, DUSP1, DUSP6, DUSP8, ECI1, EDNRA, EEF1A1, EEF1G, EEF2, EGFL6, EGFR, EGR1, EHBP1, EHD4, EHF, EIF1, EIF2S3, EIF3G, EIF3H, EIF3M, EIF4G2, EIF4G3, ELF3, ELF5, ENAH, ENG, ENPP3, EPAS1, EPCAM, EPS15, ERBB3, ERLEC1, ERRFI1, ESRP1, ETF1, ETV5, EVPL, EZR, F11R, F3, FAM13C, FAM20C, FASN, FAT1, FBXO11, FDPS, FERMT1, FGFR1, FGFRL1, FKBP1A, FLNB, FNBP1L, FOSB, FOSL1, FOXC1, FOXN3, FOXO1, FRMD6, FRYL, FST, FSTL1, FTH1, FUCA1, G0S2, GADD45A, GADD45B, GALNT7, GARIN4, GAS1, GAS6, GATA3, GATD3, GCC2, GEM, GFUS, GJA1, GLS, GOLGB1, GOLIM4, GOLM2, GP2, GPC4, GPI, GPX1, GPX4, GRB14, GSTA4, H1-4, H3-5, H4C2, HBEGF, HDGFL3, HES1, HGF, HIF1A, HMGN2, HMGN3, HMOX1, HNRNPD, HNRNPH1, HOMER2, HOOK1, HOPX, HSDL2, HSP90AB1, HSPA13, HSPA1B, HSPH1, HTRA1, HUWE1, ICA1, ICAM1, ID2, ID4, IDI1, IER3, IER5, IFITM3, IGBP1, IGFBP2, IGFBP5, IGSF10, IL33, IL6, IL6R, IL6ST, IMPDH2, ING5, INHBB, INTS6, IQGAP1, IQGAP2, IRS2, ISG20, ITGA1, ITGA6, ITGA8, ITGB6, ITPR1, ITPRID1, JAG2, JAK2, JAM2, JAM3, JMJD1C, JUN, JUND, KANK1, KCNH1, KCNQ5, KCTD14, KDELR1, KIDINS220, KIT, KITLG, KLF13, KLF4, KLF6, KLHL29, KMT2A, KMT2E, KRT14, KRT17, KRT18, KRT19, KRT5, KRT7, KRT8, LAD1, LALBA, LAMA1, LAMC2, LEFTY1, LGALS3, LGMN, LHFPL6, LIFR, LIMA1, LMO4, LMOD1, LONRF3, LPAR1, LPIN2, LPL, LRBA, LRP1, LRP12, LRP6, LRRFIP1, LSR, LTBP2, LUZP1, MAFF, MAGI3, MAL2, MAN1A1, MAN2A1, MAP1B, MAP1LC3A, MAPK14, MAPKAPK3, MARCKS, MAT2A, MATR3, MCTP2, MDK, MDM2, MED13L, MEF2A, MEF2C, MERTK, MFSD6, MGST1, MGST2, MGST3, MIA, MIEN1, MIER1, MLPH, MME, MMP2, MPRIP, MPST, MPZL2, MRPL15, MSRB3, MT-CO1, MT-CO2, MT-CO3, MT-CYB, MT1M, MT2A, MUC15, MUSTN1, MYADM, MYB, MYC, MYCBP2, MYLK, MYO5B, MYO5C, MYO6, MYOF, NABP1, NACA, NASP, NAXD, NCOA7, NCOR2, NDRG1, NECTIN2, NEDD9, NEXN, NFE2L2, NFIA, NFIL3, NFKB1, NFYB, NHSL1, NME2, NOP53, NPC2, NPDC1, NPM1, NRG1, NRP1, NTRK3, NUCB2, NUDT2, NUDT4, OCLN, OLAH, OSMR, OXA1L, P3H2, P4HB, PANX1, PAQR6, PARD3, PARD6G, PARK7, PAWR, PCF11, PCLO, PCM1, PCNA, PCP4, PCSK5, PDCD4, PDE7A, PDGFA, PDK4, PDPN, PDZD2, PEG3, PELO, PERP, PFDN1, PGLS, PHACTR2, PHB1, PIK3R1, PKIB, PLA2R1, PLAAT3, PLAC8, PLD5, PLEKHF1, PLET1, PLIN2, PLK2, PLK3, PLP2, PLPP1, PLPP2, PLPP3, PLSCR1, PLXDC2, PLXNB2, PMEPA1, PODXL, POF1B, POGLUT1, POSTN, PPFIBP1, PPL, PPM1L, PPP1CA, PPP1R12A, PPP4R2, PPP4R3A, PRAG1, PRDX2, PRELP, PRKCA, PRLR, PROCR, PROS1, PRR27, PRSS22, PSAP, PSD3, PTGDS, PTPRD, PTPRM, PTPRZ1, PTX3, PURB, QSOX1, RAB11FIP1, RAB17, RAB20, RAB25, RAB32, RAB3D, RAB5IF, RACK1, RALBP1, RANBP2, RASA1, RASD1, RASEF, RASL10A, RASL11A, RASSF1, RBP1, RBPMS, RCN2, REEP5, RELN, RERE, RFLNB, RGS2, RHOV, RHPN2, RIPK1, RNASET2, RND1, RND3, RNF10, RNH1, ROBO2, ROCK2, RPL10, RPL10A, RPL11, RPL12, RPL13, RPL13A, RPL14, RPL15, RPL17, RPL18, RPL18A, RPL23, RPL23A, RPL24, RPL26, RPL27, RPL27A, RPL28, RPL29, RPL31, RPL32, RPL34, RPL35, RPL36, RPL36A, RPL36AL, RPL39, RPL41, RPL5, RPL6, RPL7, RPLP0, RPLP1, RPS11, RPS12, RPS15, RPS15A, RPS16, RPS17, RPS18, RPS2, RPS20, RPS21, RPS24, RPS25, RPS27L, RPS28, RPS3A, RPS5, RPS7, RPS8, RPSA, RRBP1, RSBN1, RUNX1, RYBP, S100A10, S100A11, S100A6, S100B, SASH1, SCARA3, SCARB1, SCG5, SCNN1B, SDC1, SDC2, SDF2, SEC61B, SEMA5A, SERF2, SERINC5, SERPINB5, SERPINB9, SERPINE1, SERPINE2, SERTAD1, SESN2, SESN3, SFN, SFR1, SGK1, SH2D4A, SH3GLB1, SHANK2, SHROOM3, SIK1, SKIL, SLC14A1, SLC16A1, SLC1A1, SLC20A1, SLC25A25, SLC30A4, SLC38A2, SLC39A14, SLC3A2, SLC41A1, SLC45A3, SLC66A2, SLC6A14, SLC6A6, SLC7A11, SLC7A2, SLC7A5, SMAD7, SMAGP, SMAP1, SMARCA1, SMARCA2, SMARCA5, SMARCD2, SMC1A, SMCHD1, SMIM22, SMIM3, SMTN, SND1, SOBP, SOCS3, SOCS5, SOD2, SON, SORBS1, SORBS2, SORT1, SOWAHC, SOX9, SPHK1, SPINT1, SPRED1, SPTBN2, SREBF1, SRGAP3, SRRM2, SRSF5, SSR4, ST14, ST3GAL1, STAT3, STEAP4, STON2, STRN3, STX16, SUCO, SULF2, SUSD6, SVIL, TAB2, TAF10, TAFA5, TALDO1, TANK, TAOK3, TAX1BP1, TBX3, TC2N, TF, TFAP2B, TFAP2C, TGFB3, TGFBR3, THBS1, THRSP, THSD7A, TIAM1, TIMM13, TIMP1, TIMP2, TIMP3, TIPARP, TLL1, TM4SF1, TMED9, TMEM150C, TMEM176B, TMEM47, TMOD3, TMSB4X, TNFAIP3, TNFRSF11B, TNFRSF1A, TNFRSF21, TNFSF10, TNRC6A, TNS1, TNS3, TOB1, TOP1, TP63, TPM4, TRAPPC6A, TRIB1, TRIB3, TRIM2, TRMT6, TRPS1, TSHZ2, TSPAN3, TSPAN7, TTC28, TUBA1A, TUBB6, TXNIP, TXNRD1, U2AF1, UBA52, UBE2D3, UCP2, UGT1A1, ULK1, UQCRH, USP25, VAV3, VDAC1, VPS13C, VPS37B, VTCN1, WAC, WFDC2, WNT4, WNT5B, WSB1, XBP1, XDH, YBX3, YWHAE, ZBTB20, ZBTB43, ZFAND5, ZFHX3, ZFP36L1, ZFP36L2, ZMIZ1

Column: 41467_2022_35043_MOESM8_ESM.xlsx-ACI_Control_cluster6-gene
Caption: cell expressing G2/M cell cycle phase markers (G2/Mhigh) or progenitor-like cells expressing alveolar markers (Elf**5**)  Supplementary Dataset 5
Genes (653): ABHD14B, ACAA2, ACACB, ACLY, ACSL1, ACSL4, ACSM3, ACTA2, ADD3, ADGRA3, AEBP1, AFF4, AGPS, AKR1B1, ALCAM, ALDH2, ALDOC, ALPL, AMOTL2, ANO3, ANO6, ANXA1, ANXA2, ANXA4, APOE, AQP5, AR, AREG, ARF3, ARG1, ARHGAP20, ARHGAP8, ARID5A, ARL6IP5, ARPC1A, ARPC1B, ARRDC4, ART4, ATF3, ATP1A2, ATP1B3, ATP6V1B1, ATRN, AXL, AZIN1, BAIAP2, BAIAP2L1, BARX2, BASP1, BAZ1A, BCHE, BCKDHB, BGN, BIRC3, BRI3, BST2, BTN1A1, C1GALT1, C1R, C1S, C4B, CABCOCO1, CADPS2, CALR, CAMK4, CAPG, CAPZB, CARHSP1, CCDC107, CCDC88C, CCN1, CCN2, CCND1, CD14, CD164, CD200, CD24, CD302, CD82, CDC50B, CDCP1, CDH1, CDKN1B, CDO1, CEBPB, CEMIP2, CEP85L, CFI, CGN, CGNL1, CHMP4C, CHST1, CITED1, CKB, CLCN3, CLDN3, CLDN4, CLDN7, CLIC1, CLU, CMTM8, CNOT12, COBL, COL16A1, COL17A1, COL2A1, COL4A4, COL9A2, COMT, COQ10B, COTL1, COX5A, CRB3, CREB3L4, CREB5, CRISPLD2, CSN1S1, CSN3, CSRNP1, CSRP1, CST3, CTNNA1, CTNNAL1, CTSB, CTSC, CTSH, CXCL1, CXCL16, CXCL2, DAB2, DCLK1, DDIT4, DEK, DERA, DGKI, DIP2C, DIPK2A, DKK3, DLK2, DLL1, DOCK8, DPEP1, DSC3, DUOX1, DUSP1, DUSP8, DYNLL1, ECH1, ECI1, EDNRA, EEF2, EFHD2, EGR1, EGR2, EHD4, EHF, EID1, ELF3, ELF5, ENAH, ENPP3, EPAS1, EPCAM, EPS15, ERBB3, ERRFI1, ESRP1, ETS2, EVPL, EZR, F11R, F3, FABP5, FAM13C, FAM184A, FAM20C, FASN, FBXL22, FBXO32, FERMT1, FERMT2, FGFRL1, FHOD3, FILIP1L, FLNB, FMOD, FOS, FOSB, FOSL1, FOXN3, FRMD6, FST, FSTL1, FTH1, FURIN, FZD2, FZD7, G0S2, GADD45A, GADD45B, GAS1, GAS6, GASK1B, GGH, GLS, GOLGA4, GOLPH3, GP2, GPC4, GPM6B, GSTA4, GSTP1, H3-5, HBEGF, HDGFL3, HES1, HEXIM1, HGF, HIVEP3, HMGN2, HMOX1, HOMER2, HOOK1, HOPX, HSDL2, HSP90AA1, HSP90AB1, HSPA2, HSPA5, HSPA8, HSPB8, HTRA1, HUNK, ICA1, ID2, ID3, ID4, IER5, IER5L, IFITM3, IFRD1, IGF2R, IGFBP2, IGFBP5, IL33, IL6R, INHBB, IQGAP1, IQGAP2, IRF1, IRS2, IRX3, ISG20, ITGA1, ITGA6, ITGA8, ITPKC, ITPR1, ITPR2, ITPRID1, JAG2, JAM2, JAM3, JMY, JUN, JUP, KCNH1, KCNK1, KIT, KITLG, KLF5, KLF6, KLHL29, KRT15, KRT18, KRT19, KRT23, KRT5, KRT7, KRT8, LAD1, LALBA, LAMA1, LAMC2, LBP, LCN2, LDHA, LDLR, LEFTY1, LGALS3, LGALS7, LGMN, LHFPL6, LIFR, LITAF, LMO1, LMO7, LMOD1, LONRF3, LPAR1, LPL, LRBA, LRP6, LSR, LTBP2, LUZP1, MAFF, MAFK, MAGI3, MAL2, MAN2A1, MAP1B, MAP1LC3A, MAP3K8, MAP7, MAPKAPK3, MARCKS, MAT2A, MBNL2, MDFIC, MDK, MERTK, MET, MFSD6, MGST1, MGST3, MIA, MICOS10, MLPH, MMP2, MPZL2, MSN, MSRB3, MT-CO1, MT-ND6, MUC15, MUSTN1, MYB, MYC, MYH11, MYL6, MYL9, MYLK, MYO5B, MYO5C, MYO6, MYOF, NABP1, NCOA7, NDRG1, NECTIN2, NEDD9, NEXN, NFKBIZ, NHERF1, NME2, NOCT, NOP53, NOTCH1, NPDC1, NPM1, NR4A1, NR4A2, NRG1, NRG2, NRIP1, NRP1, NT5E, NTRK3, NUCB2, NUDT4, NXPH3, OCLN, OGFRL1, OLAH, OSR1, P4HB, PABPN1, PAIP2, PARD6G, PARP14, PAWR, PCLO, PCP4, PDCD4, PDE4B, PDGFA, PDK4, PDLIM4, PDPN, PEBP1, PEG3, PERP, PGF, PHACTR2, PHB1, PHLDA1, PHLDA3, PKIB, PLAAT3, PLAC8, PLD5, PLET1, PLIN2, PLK2, PLK3, PLP2, PLPP3, PLSCR1, PLXDC2, PLXNB2, PNISR, PNRC1, PODXL, POF1B, POGLUT1, POSTN, PPL, PPP1CA, PPP1R12A, PRAG1, PRDX1, PRELP, PREX2, PRLR, PRNP, PRR27, PRSS22, PSAP, PSMB9, PTBP3, PTGDS, PTGES, PTPN1, PTPRF, PTX3, PVR, QSOX1, RAB11FIP1, RAB17, RAB32, RAB3D, RABGEF1, RACK1, RASEF, RASL10A, RASL11A, RASSF1, RBM3, RBP1, RBPMS, REEP5, RELL1, RFLNB, RHOQ, RHOV, RHPN2, RIPK1, RNASET2, RND1, RNH1, RPL10, RPL10A, RPL12, RPL13, RPL14, RPL17, RPL18, RPL18A, RPL23, RPL23A, RPL24, RPL28, RPL29, RPL31, RPL35, RPL36, RPL36AL, RPL39, RPL4, RPL41, RPL5, RPL6, RPLP0, RPLP1, RPS12, RPS15, RPS17, RPS18, RPS20, RPS21, RPS29, RPSA, RRAS, RRBP1, RTN4, S100A10, S100A11, S100A6, SAT1, SBNO2, SCARB1, SCG5, SCNN1B, SCNN1G, SDC1, SDC2, SDC4, SDF2, SEMA5A, SEMA6D, SERPINB5, SERPINB9, SERPINE2, SERPINH1, SFN, SFR1, SFRP2, SH2D4A, SH3GLB1, SHANK2, SLC14A1, SLC1A1, SLC20A1, SLC25A4, SLC30A4, SLC38A2, SLC3A2, SLC45A3, SLC66A2, SLC6A14, SLC7A11, SLK, SMAD7, SMAGP, SMAP1, SMARCA2, SMIM22, SMTN, SNAI2, SND1, SOBP, SOCS3, SORT1, SOSTDC1, SPARC, SPINT1, SPRED1, SPTBN2, SREBF1, SRSF5, SRSF6, ST14, STAT3, STK39, STK40, STX16, SVIL, SYNM, TAF10, TAFA5, TAGLN, TAGLN2, TALDO1, TANC2, TAX1BP1, TC2N, TF, TFAP2B, TFAP2C, TFRC, TGFB1I1, TGFB3, TGFBR3, THBS1, THRB, THRSP, TIMM13, TIMP1, TIMP2, TIMP3, TINAGL1, TJP2, TLCD4, TLL1, TLN1, TM4SF1, TMCC3, TMEM150C, TMEM200C, TMEM47, TMEM63B, TMOD3, TMPRSS2, TMSB10, TMSB4X, TNFRSF11B, TNFRSF12A, TNFRSF21, TNFSF10, TNS3, TOMM20, TP63, TP73, TPD52, TPM1, TPM2, TPM3, TPM4, TRIB1, TRIL, TRIM2, TRMT6, TRPS1, TSC22D3, TSHZ2, TSPAN12, TSPAN2, TSR1, TUBA1A, TUBB2A, TUBB6, TXNL1, TXNRD1, UAP1, UBE2S, UFM1, USP6NL, UTRN, VDAC1, VIM, VMP1, VPS13C, VSIR, VTCN1, VWA1, WFDC2, WIF1, WNT4, WNT5B, WNT6, XBP1, XDH, YPEL3, YTHDC1, YWHAE, ZBTB20, ZBTB43, ZC3H12A, ZC3HAV1, ZFAND2A, ZFHX3, ZFP36L2
